Paper: PMC7333847
Gene lists read by software from the paper's tables and supplementary files (Rummagene). Names were converted to human gene symbols, whatever the organism studied; row order is not kept.

Column: CAM4-9-4743.nxml--Gene_symbol
Caption: To determine the frequency and type of COL**1**  The type and frequency of COL12A1 neighbor genes alterations in colorectal cancer (cBioPortal)COL12A1LAMA5LAMA1LAMA2VWFFN1LAMA3LAMA4FLNBFLNAPTK2BPTK2LAMC3TLN1
Genes (14): COL12A1, FLNA, FLNB, FN1, LAMA1, LAMA2, LAMA3, LAMA4, LAMA5, LAMC3, PTK2, PTK2B, TLN1, VWF
